Gene lists read by software from the paper's tables and supplementary files (Rummagene). Names were converted to human gene symbols, whatever the organism studied; row order is not kept.

Genes (1228): ABCA9 ABCB5 ABCC1 ABI3BP ABLIM1 ABR ACADL ACADM ACHE ACO2 ACOXL ACP5 ACSBG1 ACSM4 ACTN1 ACTR3B ACY3 ADAM28 ADAM32 ADAMTS13 ADAMTS17 ADAMTS18 ADAMTS8 ADCY7 ADGRF3 ADGRG1 ADGRV1 ADH4 ADH5 AGBL3 AGK AHDC1 AHRR AHSG AIDA AIF1L AJUBA AKAP1 AKR1B15 ALDH16A1 ALDH3B1 ALDOA ALG8 AMY2B AMZ2 ANAPC10 ANK3 ANKK1 ANKMY1 ANKRD11 ANKRD18A ANKRD29 ANKRD36 ANKRD65 AP1B1 AP1G1 AP1S2 AP3B1 AP3D1 AP4S1 APEX1 APOC1 APOC3 APTX AREG ARHGAP19 ARHGAP25 ARHGAP28 ARHGEF4 ARHGEF9 ARL10 ARMC9 ARPIN-AP3S2 ARPP21 ARRB2 ARSK ASAH1 ASAP3 ASB12 ASB14 ASGR1 ASPDH ASPG ASS1 ATF7 ATG5 ATP13A2 ATP6V0A4 ATP6V1G2 ATXN10 ATXN2 AVP B2M B3GALNT1 BAALC BACE2 BANP BASP1 BAZ2B BBS4 BCAP29 BCAS1 BCL11A BCL2L11 BCL2L13 BCLAF1 BCO2 BCS1L BDH1 BDNF BEAN1 BIVM BLCAP BLTP1 BMERB1 BMPER BNIP5 BRSK2 BTBD10 BTD BTN3A2 BUB1 C10orf67 C11orf65 C14orf180 C1GALT1 C1GALT1C1L C1QBP C1QTNF8 C1S C20orf202 C2orf42 C8orf34 CA4 CACTIN CALB2 CALCOCO1 CALCRL CALM3 CALML4 CAMK1G CAMK2A CAMK2B CAMKMT CAMTA2 CAND2 CANT1 CAPN8 CAPS CAPZA2 CARD11 CARD18 CARF CASK CASP1 CAST CATSPERG CBFA2T2 CBFA2T3 CCDC110 CCDC120 CCDC169-SOHLH2 CCDC17 CCDC187 CCDC74B CCDC91 CCHCR1 CCL14 CCL22 CCSER1 CCT6B CD163 CD244 CD276 CD300LG CD36 CD4 CD44 CD55 CD80 CD9 CDC25B CDC40 CDC42SE2 CDCA7 CDH23 CDIN1 CDK1 CDKN1A CDON CDRT15 CEACAM1 CEACAM19 CEACAM8 CELA3B CELF6 CEP112 CEP41 CERS3 CERS5 CFAP161 CFAP299 CFAP43 CFAP97 CFI CFP CGREF1 CHCT1 CHD8 CHI3L2 CHRNA1 CHST10 CIITA CIMIP6 CIROP CKAP5 CKLF-CMTM1 CKMT2 CLEC14A CLEC2D CLHC1 CLMN CLNS1A CLTRN CLYBL CMIP CMPK2 CMTM3 CNGA1 CNGA3 CNKSR1 CNOT2 COL15A1 COL20A1 COL3A1 COL4A6 COPA COPS7A COPS7B COQ9 COX4I1 COX6B2 CPAMD8 CPEB1 CPNE9 CPS1 CPSF7 CPT1A CPT1B CPVL CPXCR1 CRACDL CREM CRIP1 CROCC2 CRPPA CRYAB CRYZL1 CSAD CSF1 CSF2RB CSNK1G1 CSNK2A1 CSRNP3 CST1 CTAG2 CTC1 CTNNA1 CTSB CTSH CTXN2 CUEDC1 CYGB CYLC1 CYP1A1 CYP2B6 CYP2D6 CYP2S1 CYP46A1 CYP4F2 CYP4F3 CYRIA CYTH1 CYTH4 D2HGDH DAB2IP DARS2 DBF4B DCC DCTN1 DCTN4 DDIAS DDR1 DDX11 DDX25 DEF8 DEFB119 DENND2A DENND2B DGKI DHDH DHPS DHRS9 DHX35 DHX57 DIO3 DLK1 DMD DMRT1 DMTF1 DMTN DNAAF8 DNAH3 DNAI2 DNAJB13 DNM1 DNM2 DOC2B DOCK7 DOK4 DOK7 DRAXIN DRP2 DSG4 DTNA DTNB DTWD2 DUSP29 DVL3 DZANK1 EBAG9 EBF2 EFCAB13 EGFR EI24 EIF4A1 EIF5A2 ELMO1 ELN ENO1 ENO3 ENTPD1 EOMES EPB41 EPB41L1 EPB41L2 EPB41L3 EPHA4 EPHA5 EPHB2 EPS8 EPS8L1 ERC2 ERVMER34-1 ESPN ESPNL ESRRB ESX1 ETFA ETFRF1 ETV5 ETV7 EXOSC8 EXOSC9 EYA1 EYS F10 FAM13A FAM149A FAM184A FAM193A FAM227B FAM76B FAM86B1 FAM90A1 FANCC FANCL FBLIM1 FBXO24 FBXO44 FBXW10B FBXW11 FCGR2A FCRL6 FER FES FFAR2 FHIP1A FIGNL1 FILIP1 FKRP FLOT1 FMC1-LUC7L2 FOLH1 FOLR1 FOXP1 FOXP2 FPGT FRMD4A FRY FSTL3 FXYD1 FXYD3 FXYD4 FYB1 GAB1 GADD45G GAL GAL3ST4 GALM GALNT14 GALNTL6 GAS2L1 GAS2L2 GAS7 GCHFR GCKR GCSAM GCSH GDA GDNF GGA1 GGA2 GGT1 GIGYF2 GIMAP6 GIT2 GJA4 GLDC GLDN GLIPR2 GLOD4 GLT1D1 GLYATL1B GMFG GNA15 GNAI1 GNAQ GNAS GNAT1 GNB3 GNG3 GNPDA1 GNRHR GOLGA4 GOLGA6L7 GOLGA7B GOSR2 GP1BB GPA33 GPBAR1 GPR162 GPR17 GPR18 GPR35 GRAMD2B GRHL1 GRIA1 GRIK4 GRIN2A GRK7 GRM7 GRN GRTP1 GTF2IRD1 GUCA1A H2AB1 H3-4 H4C16 HAS1 HAVCR1 HAX1 HDAC4 HEPACAM2 HERC6 HK1 HLA-DQB1 HLA-DRA HMBOX1 HMBS HNMT HOXA9 HOXB1 HPN HRG HSD11B1L HTR3E HVCN1 HYOU1 IFNA10 IFNA4 IFNAR1 IFNG IFNL3 IFRD1 IFT122 IGF1 IGFBP1 IGFLR1 IL13RA1 IL15RA IL17RB IL17RE IL1R1 IL20RA IL24 ILF3 INSL5 INTS12 IP6K1 IQANK1 IQCE IQSEC1 IQSEC2 IRGM ITGA8 ITGA9 ITGB1 ITGB7 IVD IVL IYD JAG2 KANK1 KAT5 KAT6B KAZN KBTBD13 KBTBD2 KCNB2 KCNC4 KCNK15 KCNMA1 KDM6A KIAA0586 KIAA0753 KIAA1217 KIF16B KIF17 KIF21B KIF6 KIR2DL1 KLC1 KLF18 KLHL24 KLHL35 KRTAP5-5 KSR1 L1CAM LALBA LAMB4 LARP1B LCA5L LCE1B LCK LDLRAD1 LDLRAD4 LEMD1 LEP LEPR LETM2 LETMD1 LGALS4 LGALS9C LHFPL7 LHX6 LIAS LIMCH1 LIMD2 LIPE LIPG LMBR1L LMF2 LMLN LPAR6 LRFN5 LRRC20 LRRC28 LRRC41 LRRC49 LRRC4C LRRC52 LRRC55 LRRD1 LRRFIP2 LSP1 LST1 LUZP2 LY6D LY6G6F-LY6G6D LY75 LYNX1 LYPD6 LYPD6B MAB21L2 MAGEA2B MAGEA6 MAGEA8 MAGEB10 MAGEB16 MAGEC1 MAGT1 MAP2K3 MAP4 MAP4K4 MAP9 MAPK10 MAPK13 MAPK14 MBD5 MBNL1 MCCC1 MCCD1 MCM4 MDFI MDM4 MED12L MEN1 MERTK METTL21A METTL5 METTL6 METTL8 MFF MGLL MICAL2 MICAL3 MINDY3 MLLT10 MLXIPL MMP2 MOB3A MOBP MORC1 MPHOSPH6 MPP1 MPP2 MPRIP MPZ MPZL3 MRGPRX4 MROH2A MRPL36 MRPL4 MRPS18C MSGN1 MSH3 MSMO1 MSR1 MTHFSD MUC12 MVK MYCN MYD88 MYH1 MYH6 MYO10 MYO1B MYO1C MYO6 MYO9A MYOG MYOZ3 MYRF MYT1 NAALADL1 NADK NAIP NANOG NAPA NASP NBPF15 NCAM1 NCBP2L NDRG4 NDST1 NDUFS1 NDUFV1 NEK6 NEU4 NFATC1 NFYC NGLY1 NLRP3 NMNAT3 NOP16 NOS1AP NOX5 NOXA1 NPAS2 NPAS3 NPIPB3 NPTX2 NRCAM NRG1 NRG2 NRXN3 NSD1 NSMCE2 NSUN6 NT5C3A NTM NTRK2 NUMBL NUPR1 NUPR2 NUTM1 NXNL1 NXPH1 OBSCN OCIAD1 ODAPH OFD1 OLFML1 OPA1 OR10A2 OR10S1 OR12D2 OR14J1 OR4A47 OR4E1 OR4F21 OR51A4 OR5B12 OR5K3 OR5P3 OR6B2 OR6F1 OR7C1 OSBP2 OSBPL1A OXER1 PAAF1 PABIR3 PACSIN2 PADI2 PADI6 PAGE5 PAK6 PAM PANX2 PAPPA2 PARP10 PARP14 PASD1 PAX6 PAXBP1 PCBP2 PCBP4 PCDHA12 PCDHGA4 PCDHGA7 PCDHGB4 PDE2A PDE4C PDE4D PDGFB PDIA2 PDILT PDYN PEX11B PFN2 PGAP2 PGLYRP1 PGPEP1L PHF8 PHTF2 PHYHD1 PHYHIP PHYHIPL PI16 PICALM PIGN PIK3C2B PILRA PILRB PITPNM1 PKD2L2 PKP3 PLA2G2F PLA2G6 PLAGL1 PLCG2 PLCH1 PLEKHG1 PLEKHO2 PLP1 PLPP5 PLPPR1 PLXDC2 PLXNA4 PMEL PMFBP1 PMS1 PNPO PODNL1 POLB POLM POLR1D POMK PON3 POPDC2 POU2F2 POU5F1 POU6F2 PPARGC1A PPFIA1 PPHLN1 PPIE PPIG PPIP5K1 PPM1L PPP1CA PPP1R3E PPP2R2C PPP2R5A PQBP1 PRCP PRDM2 PRELID3A PRICKLE1 PRKAG2 PRKCH PRLR PRMT5 PRMT7 PRODH PROM1 PROS1 PRPF19 PRPF40A PRPS1L1 PRPSAP2 PRR20B PRR20C PRSS23 PRSS48 PRSS50 PSEN1 PSME3IP1 PTCH1 PTGDS PTH PTH2R PTHLH PTK2 PTK2B PTPA PTPDC1 PTPN5 PTPRK PTPRT PXK PXYLP1 PYHIN1 R3HDM1 RAB27A RABL2B RAD51D RAD9B RALGAPA1 RALGPS1 RANBP3L RAPGEFL1 RASGEF1B RASL10A RBM47 RBMS1 RBMY1A1 RCAN3 RDH13 REG3G REN REST RFX3 RGL3 RHBDD1 RHBDF2 RIBC1 RIC3 RIIAD1 RIMS1 RIMS2 RNASE1 RNF170 RNF4 RNF40 ROBO2 ROPN1B RPGRIP1 RPS6KA1 RREB1 RRP12 RSPH10B RSPRY1 RTF2 RTN1 RUMY1 RUMY2 RUNX1T1 RUNX2 RUSC1 RWDD4 RXRA S100PBP SALL2 SAMD12 SAR1B SARAF SARS2 SATL1 SAXO2 SBF1 SCAMP5 SCAP SCGB1A1 SCGB1D2 SCML4 SCN2A SCN3A SCN5A SCP2 SCRN3 SEBOX SEC16B SELENOW SELP SEMA4A SEMA5A SEMA6A SERF2 SERINC2 SERPINA3 SERPINA9 SERPINF1 SFTPC SGCE SH2B1 SH2D5 SH3BP5 SH3TC2 SH3YL1 SHANK2 SHC4 SHE SHISA5 SHROOM3 SIGIRR SIK3 SIMC1 SIRAL2 SLAMF7 SLC11A2 SLC17A2 SLC1A2 SLC22A24 SLC22A31 SLC25A47 SLC26A7 SLC27A5 SLC28A1 SLC30A3 SLC35A2 SLC35F1 SLC35H1 SLC39A14 SLC39A5 SLC3A1 SLC44A3 SLC49A3 SLC4A5 SLC4A7 SLC5A12 SLC5A6 SLC66A2 SLC6A1 SLC7A2 SLC7A7 SLC9A3 SLC9A6 SLC9A7 SLCO1A2 SLCO2B1 SLIRP SLITRK2 SLMAP SMAD4 SMARCA2 SMG7 SMIM11 SMIM41 SMIM8 SMPD4 SMURF1 SMYD3 SNCAIP SNTG1 SNTG2 SNX21 SORBS2 SORCS1 SORCS2 SOS2 SOST SOSTDC1 SP110 SP2 SPAG11A SPATA31G1 SPATA7 SPATS2 SPATS2L SPECC1 SPG7 SPINK5 SPIRE1 SPOCK3 SPOP SPRED2 SPTSSB SRPX2 SRRM4 SSR2 SSX5 ST3GAL3 ST6GAL1 STAC3 STAG1 STAG3 STARD10 STAT4 STAU2 STEAP1B STPG1 STRA6 STRADA STUM STXBP1 STXBP5L SUCLA2 SULF1 SULT6B1 SUMF2 SUN1 SUPT5H SV2C SYN2 SYNE1 SYT5 SYT8 TAAR9 TADA2A TAF11L4 TAF11L5 TAF1C TANGO2 TARBP2 TARS1 TBC1D3I TBCD TBCE TBL1X TBL1Y TCAIM TCF4 TCF7L2 TCN2 TESPA1 TH THPO TIMD4 TIMM50 TJAP1 TLK2 TLN2 TLR3 TMC1 TMCC1 TMEM179 TMEM182 TMEM187 TMEM218 TMEM232 TMEM253 TMEM275 TMEM278 TMEM59 TMEM59L TMEM79 TMEM91 TMEM94 TMEM98 TMIGD2 TMPRSS11D TNFAIP2 TNFRSF14 TNFSF13 TNFSF8 TNIP3 TNNI1 TNNT1 TNRC18 TNS1 TNS4 TOGARAM1 TOM1 TOP1MT TOX2 TOX3 TPCN1 TPK1 TPM4 TPST1 TPTEP2-CSNK1E TREM2 TRHDE TRIM17 TRIM22 TRIM54 TRIM55 TRIM6 TRIQK TRIT1 TRPM8 TSACC TSPAN11 TTBK1 TTBK2 TTC12 TTC23L TTC29 TUBD1 TXNRD1 UBC UBE2B UBL7 UBR3 UBTF UBXN7 UNC119 UNC13A UNC80 UNKL USHBP1 USP17L8 USP29 USP54 UTF1 VCF1 VIP VNN2 VPS13B VPS45 VSTM2L VSX1 VWCE VWDE WARS1 WASHC2C WBP2 WDR37 WDR45 WDR46 WDR49 WDR74 WDR87 WEE2 WNK1 WNK2 WNT10B WSB1 XCL1 YAE1 YBEY YES1 YIPF6 YTHDF2 ZBBX ZBTB14 ZBTB20 ZBTB32 ZBTB33 ZBTB7C ZC3H6 ZC3H7A ZDHHC11B ZDHHC3 ZDHHC9 ZEB1 ZFAND4 ZFAT ZFP30 ZMYM1 ZMYND10 ZMYND15 ZMYND8 ZNF138 ZNF195 ZNF264 ZNF268 ZNF3 ZNF331 ZNF347 ZNF385B ZNF417 ZNF451 ZNF479 ZNF480 ZNF521 ZNF529 ZNF550 ZNF559 ZNF570 ZNF571 ZNF575 ZNF585B ZNF613 ZNF618 ZNF658 ZNF80 ZNF83 ZNF839 ZNF875 ZSCAN18 ZSCAN2 ZSCAN21 ZSCAN5A ZWILCH
Column: ADVS-12-e12385-s012.xlsx-mRNA_UV_cluster_6-gene_name

Genes (1097): AAMDC ABAT ABCA2 ABCB5 ABCC4 ABLIM3 ACAP1 ACBD6 ACP3 ACSL6 ACSM3 ACTB ACTL8 ACVR1 ADA2 ADAM18 ADAM28 ADAM29 ADAM33 ADAMTS10 ADAMTS19 ADAMTSL3 ADGRA1 ADGRF5 ADH1A ADNP ADSL AFF3 AGBL2 AGK AGTRAP AHCYL2 AHR AIF1 AIF1L AIPL1 AK9 AKAP1 AKT2 ALDH1L1 ALMS1 ALPI ALPL AMER2 AMN1 AMY2A ANGPTL6 ANK1 ANK2 ANK3 ANKAR ANKRD22 ANKRD24 ANKRD6 ANKS1B ANO2 ANO4 ANOS1 ANP32E AOX1 AP4B1 APCDD1 APOBEC3H APOC2 APOOL APTX AR ARAP2 ARHGAP6 ARHGEF3 ARHGEF4 ARL11 ARL16 ARMC8 ARMH2 ARRDC5 ASAH1 ASB18 ASB4 ASIC2 ASNS ASTN2 ASXL1 ATF7IP ATG13 ATG16L1 ATM ATP11C ATP1A1 ATP2A3 ATP6V0A4 ATP6V0E2 ATP6V1C1 ATXN2L AURKA B3GALNT1 B4GALNT1 B9D1 BABAM2 BANK1 BAX BCAR3 BCAS3 BCL2L11 BCL6B BCO2 BCS1L BHLHA15 BLTP3B BMP7 BNC2 BORCS5 BTN3A1 BTN3A2 C10orf90 C11orf16 C14orf180 C19orf47 C1QTNF5 C1S C1orf116 C1orf210 C2 C20orf173 C21orf58 C2CD5 C8A C9orf153 CA12 CA7 CA9 CACNA1C CACNA2D4 CACNB4 CACNG2 CACNG6 CADM1 CALHM4 CALM3 CAMK2A CAMK2G CAND2 CAPG CAPN1 CAPN9 CASP7 CATSPERE CBS CBX7 CC2D2A CC2D2B CCDC33 CCDC39 CCDC40 CCDC62 CCDC68 CCDC88B CCL11 CCL15 CCL27 CCL4L2 CCN4 CCND3 CCNP CCNY CCSER1 CD101 CD14 CD160 CD2 CD22 CD48 CD69 CD82 CDC42EP3 CDH12 CDH17 CDH19 CDH3 CDH4 CDHR3 CDK14 CDK18 CDKN3 CDON CEACAM20 CEACAM21 CELA3A CENPK CEP20 CES1 CES4A CFAP206 CFAP298-TCP10L CFAP46 CFAP61 CFAP99 CFB CHAT CHD9 CHI3L2 CHRM2 CHRNA7 CHST15 CIAPIN1 CIB3 CIBAR2 CIPC CKAP4 CLASP2 CLCN2 CLCN4 CLDN4 CLDND1 CLEC12B CLEC4M CLIP1 CLTA CMTM4 CMTM5 CNDP2 CNOT8 COL11A1 COL11A2 COL17A1 COL18A1 COL25A1 COL4A1 COPS6 COQ7 CORO6 CORO7-PAM16 COX6B2 COX7B2 CPA1 CPB1 CPNE3 CPQ CPT2 CPXCR1 CRB1 CREM CRISP3 CRYAB CSGALNACT1 CST11 CST8 CT47C1 CTHRC1 CTNND2 CTPS1 CTSB CUL2 CUL4B CUX1 CXCR2 CYBA CYLD CYP3A4 CYP3A5 CYP3A7 CYP4F11 CYP4F12 CYP4F2 CYP4F22 CYP4F3 CYP8B1 CYREN DAB2 DAPP1 DCHS2 DCLK2 DCLK3 DCX DDX3X DEFB4A DEMA1 DENND2B DGCR6 DGKH DHRS2 DHRS3 DHRS4L2 DHRS9 DHX57 DIPK1A DISC1 DLG3 DLG4 DLGAP2 DNAI3 DNAI7 DNAJC5B DNASE1L3 DOCK4 DOCK7 DOCK9 DPY19L2 DRC7 DTNA DTNBP1 DTWD1 DUOXA1 DUS2 DUSP22 DYNAP EBF1 ECM1 ECRG4 EFEMP1 EFR3A EGFL6 EHF EIF3H ELP4 EMC2 EML1 EML2 EMSY EMX1 ENKUR ENOX2 ENTPD1 ENTPD3 ENTREP3 EPB41L3 EPGN EPHA6 EPN3 EQTN ERG ERLN ESRRG ETV1 ETV3L ETV5 EXTL3 EYA1 EYA3 F13A1 FAM107A FAM131A FAM149A FAM156A FAM181A FAM193A FAM217B FAM90A22 FARP1 FARP2 FBXO16 FCER1A FCGR2A FCHSD2 FCRL6 FGF1 FGF13 FGF22 FGFR1 FHAD1 FHIT FLT1 FMO2 FOS FOSB FOXE1 FOXN3 FOXO4 FOXP2 FPGS FRG1 FRMD3 FRMPD2 FSCN1 FTO FUT6 FXYD1 FXYD3 G3BP2 GAB2 GAB4 GABBR1 GABRB3 GABRR2 GAD2 GAL3ST1 GALC GALNS GALNT12 GALNT17 GALNT3 GALNT8 GAS7 GCNT3 GCNT4 GDF2 GDPD5 GET1 GFAP GFY GGA1 GGT1 GJB7 GLG1 GLIS3 GLRB GLT1D1 GLYAT GMFG GNAI1 GNAS GNG2 GPI GPM6A GPR119 GPR160 GPR174 GPR50 GPRC5B GPSM2 GRAMD1B GREB1 GREB1L GRIP1 GRM6 GRTP1 GSKIP GSTM2 GTF2B H4C6 HARS1 HBD HBP1 HDAC6 HDDC2 HFM1 HHATL HHIPL1 HJURP HLA-DOB HLA-DQB1 HLA-DRA HLA-F HMMR HNRNPD HNRNPDL HOOK1 HOXD13 HPSE HSD11B1L HSD17B4 HSPA4L HSPB2 HSPB8 HTR2A HTR3A HYOU1 IDH1 IDH3A IFI27 IFI27L2 IFITM3 IFT56 IGF1R IGFBPL1 IGFL1 IGSF1 IKBKG IL15RA IL17RA IL17RD IL1B IL1R1 IL1R2 IL2RG IL32 INAVA INCA1 INMT INPP4B INSRR IQCH IQSEC2 IRAG1 IRAG2 IRF5 IRF8 ISG15 ITM2C ITSN1 JAKMIP2 JDP2 KCNAB2 KCNE1 KCNIP4 KCNJ10 KCNK12 KCNMA1 KCNMB1 KCNN3 KCNU1 KCTD21 KCTD7 KDM5B KDM8 KERA KIAA0319L KIAA1217 KIAA1614 KIF6 KLC4 KLF11 KLHL1 KLHL31 KLHL41 KLRG1 KPNA7 KRT15 KRT25 KRT31 KRT36 KRT78 KRT8 KRT84 KYNU LAMA2 LARP1B LBH LCK LCP2 LDAF1 LECT2 LEMD2 LENG8 LETMD1 LGALS16 LGALS7 LIMCH1 LLGL2 LMO7 LMOD2 LNX1 LOC102723475 LOC400499 LOXHD1 LRRC38 LRRC39 LRTM1 LST1 LTB4R LTBP3 LTBR LTF LY6G6D LYRM9 MACC1 MACF1 MACROD2 MAFF MAGEC3 MAP1A MAP3K9 MAPK10 MAPK8IP1 MAPRE2 MAST4 MAT1A MATK MATN2 MATR3 MBD5 MBP MCF2L MECOM MED12 MED24 MEF2C MGAT4A MGST1 MIA2 MIDN MKLN1 MLIP MMP27 MMP28 MOBP MOGS MORF4L1 MPDZ MPI MPP2 MRTFB MS4A12 MSL3 MT4 MTARC1 MTHFD1L MUC1 MX1 MYBL1 MYBPC2 MYO1D MYOC NAA11 NARS1 NAT14 NAV2 NAV3 NCALD NCKAP5 NEBL NEFL NEK6 NELFE NELL2 NEO1 NETO1 NEURL3 NFATC4 NFIA NFIB NFKB2 NHEJ1 NHERF4 NHS NHSL1 NKAIN4 NKG7 NLRP7 NOL3 NOSIP NOTCH2NLC NOX4 NPAS3 NPIPB2 NPSR1 NR2E3 NREP NRG2 NRXN1 NRXN2 NRXN3 NT5C1B NTF4 NUP98 NUTM2E NXN NXPH1 OLFM4 OLFML2A OPA3 OR10Q1 OR2M2 OR2V1 OR2V2 OR4K1 OR51L1 OR52E4 OR52L1 OR52N4 OR5D3 OR6C1 OR8S1 OSBP2 OTOGL OTUD7A OXSM P3H4 PABIR3 PACSIN2 PAGE2B PAGE4 PAIP1 PALM PAQR6 PATL2 PAX4 PAX7 PCDH15 PCP2 PCYT1B PDC PDE1C PDE2A PDE4B PDE4C PDE4D PDPN PDYN PELI3 PER3 PFKFB3 PGA4 PGA5 PGAP2 PGC PHLDB2 PHLPP2 PHTF1 PI16 PIEZO2 PIK3CB PIK3IP1 PIK3R5 PIWIL1 PJVK PKIB PLA1A PLA2G10 PLA2G4D PLAAT3 PLCB1 PLD2 PLEKHA7 PLEKHB1 PLEKHG4 PLK4 PLK5 PLLP PLSCR2 PLSCR4 PMCH PMF1-BGLAP PNCK PNKP PNMA6E PODNL1 POLR3E POLRMT POM121 POMGNT2 POU5F1B PPFIA4 PPFIBP2 PPHLN1 PPIL6 PPIP5K2 PPP1R7 PPP2R2A PPP2R2B PQBP1 PRAC2 PRAP1 PRCP PRDM1 PRIMPOL PRKACB PRKCG PRKCZ PROM1 PROP1 PRPF19 PRPS2 PRR20D PRR20G PRR29 PRR5L PRSS22 PRSS58 PSEN2 PSG1 PSG3 PSMB3 PSMB9 PSMC5 PSMD13 PTAFR PTH1R PTP4A1 PTPN22 PTPRE PTPRK PYHIN1 QARS1 QTMAN QTRT1 R3HDM4 RAB3GAP1 RAD9B RAI14 RAMP1 RAP2C RAPGEF5 RASAL3 RASGRP1 RBL2 RBM47 RCC1 REM1 REPS1 RETREG1 RFPL3 RGN RGPD6 RGS22 RGS3 RHBDL3 RHD RIC8B RILPL1 RITA1 RNASEH2B RNF34 ROBO1 ROBO2 RORA RPS24 RPS3A RRAS2 RTL4 RTN3 RTN4RL1 RTN4RL2 RUNDC3A RUNDC3B RUNX1T1 RUNX2 RXRG RYR1 RYR2 SAA2 SAA4 SAMD3 SAMSN1 SAXO4 SCARB2 SCFD1 SCIN SCN2A SCN3A SCNN1A SCNN1D SCO1 SDR16C5 SEC14L2 SECTM1 SEL1L3 SEMA4B SEMA4D SEMA5B SENP7 SEPTIN8 SERPINA1 SERPINA11 SERPINA5 SERPINB2 SERPING1 SERPINH1 SFRP1 SGCE SGK1 SGK3 SH2D3C SH2D4B SH2D6 SH3KBP1 SH3RF1 SH3YL1 SHMT2 SIGLEC5 SIGLEC7 SIRAL2 SIRPB1 SLAIN1 SLC11A2 SLC13A2 SLC15A3 SLC17A9 SLC22A23 SLC23A3 SLC24A1 SLC25A21 SLC25A25 SLC25A29 SLC25A31 SLC25A35 SLC25A48 SLC27A1 SLC29A1 SLC29A2 SLC2A5 SLC30A3 SLC30A8 SLC35A2 SLC35B3 SLC35F3 SLC35H1 SLC36A2 SLC38A9 SLC3A1 SLC41A3 SLC43A3 SLC46A1 SLC4A4 SLC52A3 SLC5A1 SLC5A7 SLC6A1 SLC6A2 SLC9A5 SLFN13 SLIT2 SMAD3 SMARCA2 SMCO3 SMCP SMPD3 SMPX SMTNL1 SNTB1 SNX16 SNX8 SORBS1 SORBS2 SOX5 SP6 SPACA3 SPATA16 SPATA7 SPATS2 SPDYC SPECC1 SPEF2 SPINK13 SPOCD1 SPRED3 SQOR SRCIN1 SRPK1 SRRM3 SSBP4 SSUH2 ST3GAL3 ST3GAL5 ST6GAL2 STARD3 STEAP4 STIM1 STK33 STMN1 STMND1 STON1-GTF2A1L STRIT1 STX16 SUB1 SULT1A2 SUN2 SVEP1 SYSRN SYT1 SYT14 SYT17 SYTL2 TAFAZZIN TAX1BP1 TBC1D10A TBC1D10C TBC1D5 TBCK TBL1XR1 TBXAS1 TCAF2 TCF4 TECTB TENM2 TFDP2 TFEB TFEC TFF3 TFPI TG THAP6 THBS2 THSD1 TIAM2 TIE1 TKTL1 TLE2 TLE6 TLL1 TM4SF20 TM7SF3 TMEM125 TMEM156 TMEM174 TMEM178B TMEM182 TMEM200C TMEM218 TMEM248 TMEM63C TMEM67 TMEM68 TMEM71 TMPRSS11A TMPRSS3 TNFRSF14 TNFRSF19 TNFSF13 TNFSF4 TNNT3 TNP2 TNR TNS3 TP53I11 TPCN1 TPD52L2 TPK1 TPM4 TPO TPRX1 TPST2 TPTE TRAF3IP3 TRAPPC11 TRAPPC3L TRIM69 TRIM7 TRIM73 TRIQK TRMT9B TRO TRPC6 TRPS1 TRPV1 TSKS TSLP TSPAN11 TSPAN32 TTC22 TTC8 TTLL6 TUBA1C TUT7 UBE2L6 UFSP2 UGDH UGT2A1 UMODL1 UNC13C UNC50 USH1C USP17L22 USP32 USP39 USP6NL VANGL1 VARS2 VAV3 VEZT VGLL4 VIPAS39 VMO1 VNN2 VPS29 VPS41 VPS8 VSIG8 VSNL1 VWA2 WARS1 WDFY4 WDR45 WDR74 WFDC3 WFDC5 WT1 XPO4 YPEL3 ZBBX ZBTB7C ZC2HC1C ZC3H10 ZFAND6 ZFYVE28 ZNF140 ZNF197 ZNF200 ZNF215 ZNF257 ZNF292 ZNF300 ZNF331 ZNF385B ZNF385C ZNF419 ZNF423 ZNF461 ZNF521 ZNF529 ZNF534 ZNF570 ZNF681 ZNF705A ZNF804B ZSCAN2 ZSCAN5B
Column: ADVS-12-e12385-s012.xlsx-mRNA_UV_cluster_7-gene_id

Genes (1089): AAMDC ABAT ABCA2 ABCB5 ABCC4 ABLIM3 ACAP1 ACBD6 ACP3 ACSL6 ACSM3 ACTB ACTL8 ACVR1 ADA2 ADAM18 ADAM28 ADAM29 ADAM33 ADAMTS10 ADAMTS19 ADAMTSL3 ADGRA1 ADGRF5 ADH1A ADNP ADSL AFF3 AGBL2 AGK AGTRAP AHCYL2 AHR AIF1 AIF1L AIPL1 AK9 AKAP1 AKT2 ALDH1L1 ALMS1 ALPI ALPL AMER2 AMN1 AMY2A ANGPTL6 ANK1 ANK2 ANK3 ANKAR ANKRD22 ANKRD24 ANKRD6 ANKS1B ANO2 ANO4 ANOS1 ANP32E AOX1 AP4B1 APCDD1 APOBEC3H APOC2 APOOL APTX AR ARAP2 ARHGAP6 ARHGEF3 ARHGEF4 ARL11 ARL16 ARMC8 ARMH2 ARRDC5 ASAH1 ASB18 ASB4 ASIC2 ASNS ASTN2 ASXL1 ATF7IP ATG13 ATG16L1 ATM ATP11C ATP1A1 ATP2A3 ATP6V0A4 ATP6V0E2 ATP6V1C1 ATXN2L AURKA B3GALNT1 B4GALNT1 B9D1 BABAM2 BANK1 BAX BCAR3 BCAS3 BCL2L11 BCL6B BCO2 BCS1L BHLHA15 BLTP3B BMP7 BNC2 BORCS5 BTN3A1 BTN3A2 C10orf90 C11orf16 C14orf180 C19orf47 C1QTNF5 C1S C1orf116 C1orf210 C2 C20orf173 C21orf58 C2CD5 C8A C9orf153 CA12 CA7 CA9 CACNA1C CACNA2D4 CACNB4 CACNG2 CACNG6 CADM1 CALHM4 CALM3 CAMK2A CAMK2G CAND2 CAPG CAPN1 CAPN9 CASP7 CATSPERE CBS CBX7 CC2D2A CC2D2B CCDC33 CCDC39 CCDC40 CCDC62 CCDC68 CCDC88B CCL11 CCL15 CCL27 CCL4L2 CCN4 CCND3 CCNP CCNY CCSER1 CD101 CD14 CD160 CD2 CD22 CD48 CD69 CD82 CDC42EP3 CDH12 CDH17 CDH19 CDH3 CDH4 CDHR3 CDK14 CDK18 CDKN3 CDON CEACAM20 CEACAM21 CELA3A CENPK CEP20 CES1 CES4A CFAP206 CFAP298-TCP10L CFAP46 CFAP61 CFAP99 CFB CHAT CHD9 CHI3L2 CHRM2 CHRNA7 CHST15 CIAPIN1 CIB3 CIBAR2 CIPC CKAP4 CLASP2 CLCN2 CLCN4 CLDN4 CLDND1 CLEC12B CLEC4M CLIP1 CLTA CMTM4 CMTM5 CNDP2 CNOT8 COL11A1 COL11A2 COL17A1 COL18A1 COL25A1 COL4A1 COPS6 COQ7 CORO6 CORO7-PAM16 COX6B2 COX7B2 CPA1 CPB1 CPNE3 CPQ CPT2 CPXCR1 CRB1 CREM CRISP3 CRYAB CSGALNACT1 CST11 CST8 CTAGE4 CTHRC1 CTNND2 CTPS1 CTSB CUL2 CUL4B CUX1 CXCR2 CYBA CYLD CYP3A4 CYP3A5 CYP3A7 CYP4F11 CYP4F12 CYP4F2 CYP4F22 CYP4F3 CYP8B1 CYREN DAB2 DAPP1 DCHS2 DCLK2 DCLK3 DCX DDX3X DEFB4A DEMA1 DENND2B DGCR6 DGKH DHRS2 DHRS3 DHRS4L2 DHRS9 DHX57 DIPK1A DISC1 DLG3 DLG4 DLGAP2 DNAI3 DNAI7 DNAJC5B DNASE1L3 DOCK4 DOCK7 DOCK9 DPY19L2 DRC7 DTNA DTNBP1 DTWD1 DUOXA1 DUS2 DUSP22 DYNAP EBF1 ECM1 ECRG4 EFEMP1 EFR3A EGFL6 EHF EIF3H ELP4 EMC2 EML1 EML2 EMSY EMX1 ENKUR ENOX2 ENTPD1 ENTPD3 ENTREP3 EPB41L3 EPGN EPHA6 EPN3 EQTN ERG ERLN ESRRG ETV1 ETV3L ETV5 EXTL3 EYA1 EYA3 F13A1 FAM107A FAM131A FAM149A FAM156A FAM181A FAM193A FAM217B FARP1 FARP2 FBXO16 FCER1A FCGR2A FCHSD2 FCRL6 FGF1 FGF13 FGF22 FGFR1 FHAD1 FHIT FLT1 FMO2 FOS FOSB FOXE1 FOXN3 FOXO4 FOXP2 FPGS FRG1 FRMD3 FRMPD2 FSCN1 FTO FUT6 FXYD1 FXYD3 G3BP2 GAB2 GAB4 GABBR1 GABRB3 GABRR2 GAD2 GAL3ST1 GALC GALNS GALNT12 GALNT17 GALNT3 GALNT8 GAS7 GCNT3 GCNT4 GDF2 GDPD5 GET1 GFAP GFY GGA1 GGT1 GJB7 GLG1 GLIS3 GLRB GLT1D1 GLYAT GMFG GNAI1 GNAS GNG2 GPI GPM6A GPR119 GPR160 GPR174 GPR50 GPRC5B GPSM2 GRAMD1B GREB1 GREB1L GRIP1 GRM6 GRTP1 GSKIP GSTM2 GTF2B H4C6 HARS1 HBD HBP1 HDAC6 HDDC2 HFM1 HHATL HHIPL1 HJURP HLA-DOB HLA-DQB1 HLA-DRA HLA-F HMMR HNRNPD HNRNPDL HOOK1 HOXD13 HPSE HSD11B1L HSD17B4 HSPA4L HSPB2 HSPB8 HTR2A HTR3A HYOU1 IDH1 IDH3A IFI27 IFI27L2 IFITM3 IFT56 IGF1R IGFBPL1 IGFL1 IGSF1 IKBKG IL15RA IL17RA IL17RD IL1B IL1R1 IL1R2 IL2RG IL32 INAVA INCA1 INMT INPP4B INSRR IQCH IQSEC2 IRAG1 IRAG2 IRF5 IRF8 ISG15 ITM2C ITSN1 JAKMIP2 JDP2 KCNAB2 KCNE1 KCNIP4 KCNJ10 KCNK12 KCNMA1 KCNMB1 KCNN3 KCNU1 KCTD21 KCTD7 KDM5B KDM8 KERA KIAA0319L KIAA1217 KIAA1614 KIF6 KLC4 KLF11 KLHL1 KLHL31 KLHL41 KLRG1 KPNA7 KRT15 KRT25 KRT31 KRT36 KRT78 KRT8 KRT84 KYNU LAMA2 LARP1B LBH LCK LCP2 LDAF1 LECT2 LEMD2 LENG8 LETMD1 LGALS16 LGALS7 LIMCH1 LLGL2 LMO7 LMOD2 LNX1 LOC102723475 LOXHD1 LRRC38 LRRC39 LRTM1 LST1 LTB4R LTBP3 LTBR LTF LY6G6D LYRM9 MACC1 MACF1 MACROD2 MAFF MAGEC3 MAP1A MAP3K9 MAPK10 MAPK8IP1 MAPRE2 MAST4 MAT1A MATK MATN2 MATR3 MBD5 MBP MCF2L MECOM MED12 MED24 MEF2C MGAT4A MGST1 MIA2 MIDN MKLN1 MLIP MMP27 MMP28 MOBP MOGS MORF4L1 MPDZ MPI MPP2 MRTFB MSL3 MT4 MTHFD1L MUC1 MX1 MYBL1 MYBPC2 MYO1D MYOC NAA11 NARS1 NAT14 NAV2 NAV3 NCALD NCKAP5 NEBL NEFL NEK6 NELFE NELL2 NEO1 NETO1 NEURL3 NFATC4 NFIA NFIB NFKB2 NHEJ1 NHERF4 NHS NHSL1 NKAIN4 NKG7 NLRP7 NOSIP NOX4 NOX5 NPAS3 NPIPB2 NPSR1 NR2E3 NREP NRG2 NRXN1 NRXN2 NRXN3 NT5C1B NTF4 NUP98 NUTM2E NXN NXPH1 OLFM4 OLFML2A OPA3 OR10Q1 OR2M2 OR2V1 OR2V2 OR4K1 OR51L1 OR52E4 OR52L1 OR52N4 OR5D3 OR6C1 OR8S1 OSBP2 OTOGL OTUD7A OXSM P3H4 PABIR3 PACSIN2 PAGE2B PAGE4 PAIP1 PAK6 PALM PAQR6 PATL2 PAX4 PAX7 PCDH15 PCP2 PCYT1B PDC PDE1C PDE2A PDE4B PDE4C PDE4D PDPN PDYN PELI3 PER3 PFKFB3 PGA4 PGA5 PGAP2 PGC PHLDB2 PHLPP2 PHTF1 PI16 PIEZO2 PIK3CB PIK3IP1 PIK3R5 PIWIL1 PJVK PKIB PLA1A PLA2G10 PLA2G4D PLAAT3 PLCB1 PLD2 PLEKHA7 PLEKHB1 PLEKHG4 PLK4 PLK5 PLLP PLSCR2 PLSCR4 PMCH PMF1-BGLAP PNCK PNKP PNMA6E PODNL1 POLR3E POLRMT POM121 POMGNT2 POU5F1B PPFIA4 PPFIBP2 PPHLN1 PPIL6 PPIP5K2 PPP1R7 PPP2R2A PPP2R2B PQBP1 PRAC2 PRAP1 PRCP PRDM1 PRIMPOL PRKACB PRKCG PRKCZ PROM1 PROP1 PRPF19 PRPS2 PRR20D PRR20G PRR29 PRR5L PRSS22 PRSS58 PSEN2 PSG1 PSG3 PSMB3 PSMB9 PSMC5 PSMD13 PTAFR PTH1R PTP4A1 PTPN22 PTPRE PTPRK PYHIN1 QTMAN QTRT1 R3HDM4 RAB3GAP1 RAD9B RAI14 RAMP1 RAP2C RAPGEF5 RASAL3 RASGRP1 RBL2 RBM47 RCC1 REM1 REPS1 RETREG1 RFPL3 RGN RGPD6 RGS22 RGS3 RHBDL3 RHD RIC8B RILPL1 RITA1 RNASEH2B RNF34 ROBO1 ROBO2 RORA RPS24 RPS3A RRAS2 RTL4 RTN3 RTN4RL1 RTN4RL2 RUNDC3A RUNDC3B RUNX1T1 RUNX2 RXRG RYR1 RYR2 SAA2 SAA4 SAMD3 SAMSN1 SAXO4 SCARB2 SCFD1 SCIN SCN2A SCN3A SCNN1A SCNN1D SCO1 SDR16C5 SEC14L2 SECTM1 SEL1L3 SEMA4B SEMA4D SEMA5B SENP7 SERPINA1 SERPINA11 SERPINA5 SERPINB2 SERPING1 SERPINH1 SFRP1 SGCE SGK1 SGK3 SH2D3C SH2D4B SH2D6 SH3KBP1 SH3RF1 SH3YL1 SHMT2 SIGLEC7 SIRAL2 SIRPB1 SLAIN1 SLC11A2 SLC13A2 SLC15A3 SLC17A9 SLC22A23 SLC23A3 SLC24A1 SLC25A21 SLC25A25 SLC25A29 SLC25A31 SLC25A35 SLC25A48 SLC27A1 SLC29A1 SLC29A2 SLC2A5 SLC30A3 SLC30A8 SLC35A2 SLC35B3 SLC35F3 SLC35H1 SLC36A2 SLC38A9 SLC3A1 SLC41A3 SLC43A3 SLC46A1 SLC4A4 SLC52A3 SLC5A1 SLC5A7 SLC6A1 SLC6A2 SLC9A5 SLFN13 SLIT2 SMAD3 SMARCA2 SMCO3 SMCP SMPD3 SMPX SMTNL1 SNTB1 SNX16 SNX8 SORBS1 SORBS2 SOX5 SP6 SPACA3 SPATA16 SPATA7 SPATS2 SPDYC SPECC1 SPEF2 SPINK13 SPOCD1 SPRED3 SQOR SRCIN1 SRPK1 SRRM3 SSBP4 SSUH2 ST3GAL3 ST3GAL5 ST6GAL2 STARD3 STEAP4 STIM1 STK33 STMN1 STMND1 STON1-GTF2A1L STRIT1 STX16 SUB1 SULT1A2 SUN2 SVEP1 SYT1 SYT14 SYT17 SYTL2 TAX1BP1 TBC1D10A TBC1D10C TBC1D5 TBCK TBL1XR1 TBXAS1 TCAF2 TCF4 TECTB TENM2 TFDP2 TFEB TFEC TFF3 TFPI TG THAP6 THBS2 THSD1 TIAM2 TIE1 TKTL1 TLE2 TLE6 TLL1 TM4SF20 TM7SF3 TMEM125 TMEM156 TMEM174 TMEM178B TMEM182 TMEM200C TMEM218 TMEM248 TMEM63C TMEM67 TMEM68 TMEM71 TMPRSS11A TMPRSS3 TNFRSF14 TNFRSF19 TNFSF13 TNFSF4 TNNT3 TNP2 TNR TNS3 TP53I11 TPCN1 TPD52L2 TPK1 TPM4 TPO TPRX1 TPST2 TPTE TRAF3IP3 TRAPPC11 TRAPPC3L TRIM69 TRIM7 TRIM73 TRIQK TRMT9B TRO TRPC6 TRPS1 TRPV1 TSKS TSLP TSPAN11 TSPAN32 TTC22 TTC8 TTLL6 TUBA1C TUT7 UBE2L6 UFSP2 UGDH UGT2A1 UMODL1 UNC13C UNC50 USH1C USP17L22 USP17L23 USP32 USP39 USP6NL VANGL1 VARS2 VAV3 VEZT VGLL4 VIPAS39 VMO1 VNN2 VPS29 VPS41 VPS8 VSIG8 VSNL1 VWA2 WARS1 WDFY4 WDR45 WDR74 WFDC3 WFDC5 WT1 XPO4 YPEL3 ZBBX ZBTB7C ZC2HC1C ZC3H10 ZFAND6 ZFYVE28 ZNF140 ZNF197 ZNF200 ZNF215 ZNF257 ZNF292 ZNF300 ZNF331 ZNF385B ZNF385C ZNF419 ZNF423 ZNF461 ZNF521 ZNF529 ZNF534 ZNF570 ZNF681 ZNF705A ZNF804B ZSCAN2 ZSCAN5B
Column: ADVS-12-e12385-s012.xlsx-mRNA_UV_cluster_7-gene_name

Genes (206): ABCA4 ACER3 ADAMTS1 ADRA1B AIFM2 AMPD3 AMY2B ANKRD49 ANO10 ANP32A ANXA13 AP3B1 APLNR ARID2 ATP12A ATXN1 ATXN7 BCHE BTBD8 BTN3A2 CACNA1D CAPN9 CAST CCN1 CD68 CD82 CDH26 CDK5RAP2 CFAP61 CLEC2L CLIC6 CNBD1 CNTN5 COG2 COP1 CPAMD8 CPLX2 CPPED1 CRIPT CRNKL1 CSMD2 CXCR6 DAB1 DAPK3 DBX1 DCDC2C DENND2B DLEC1 DNAH14 DOK5 DPYS DPYSL3 DTX4 EEF1A1 EFHB EFHC1 EIF5 ELF1 EPHB1 ERC2 ERICH3 FAT2 FBN2 FLNB FSTL4 GALNT2 GARIN3 GCNT4 GDF10 GFRA1 GNAO1 GOLGA7B GPX2 GRAMD2B GRIK3 GSTA4 GYS1 HABP2 HIVEP3 HNRNPA1 HNRNPAB HPR HRCT1 HS3ST2 IFNLR1 ILDR2 INHBA INSC IQSEC1 KARS1 KCNB1 KCNIP1 KCNIP4 KCNMA1 KCNMB2 KL KLHL32 KRT84 LARGE1 LCP1 LDHC LGR4 LYRM4 MAFB MC2R MC5R MEGF11 MEX3C MGAT3 MINAR2 MLEC MS4A18 MTSS1 MUSK NCOA2 NDUFAF6 NECAB1 NFE2L3 NNT NPY4R2 NUP214 OC90 OR6B1 OSBPL9 OTULINL OXSR1 OXTR PACSIN2 PDGFD PDIA6 PDS5B PGBD5 PGM1 PHACTR3 PHF3 PLCB4 PLCL2 PLPP3 POLG2 POLR2D POTEG PPP2R3A PRDM1 PRMT7 PTDSS1 RAD18 RALGAPB RALYL RARA RBM19 RBM4 RBMS1 RBMS3 RCBTB2 RCC1 REC8 RETREG1 RFT1 RND3 ROR1 RP1 RPL37 RPL37A RRM2 SCARA5 SCN8A SH2D4A SHANK2 SIPA1L2 SLC12A5 SLC22A13 SLC39A11 SMAD3 SMAD6 SNRK SOHLH2 SREBF2 STARD13 STK32B STPG1 STT3B SVEP1 TAMM41 TCOF1 TDP2 TEKT3 TENM4 TGM4 TMEM132B TMEM170B TMEM37 TMIGD3 TNN TRIM66 TTI1 TUBGCP4 UBTD1 UCK2 VWA8 WDFY4 WDR25 WNT7A XRCC5 ZBP1 ZC3H6 ZNF226
Column: ADVS-12-e12385-s009.xlsx-WT__UV_12h_Ser2P_narrow_peaks-geneName

Genes (456): ABCA12 ABCG8 ABTB3 ACADS ACSS1 ADAMTS12 ADAT2 ADCY8 ADGRB1 ADGRL2 ADRA1D ADRA2B AGRN AKIRIN1 ALDH5A1 ANGPTL2 ANKFN1 ANKRD36C ANO3 ANTXRL ANXA8 APCDD1 ARHGAP42 ARHGEF37 ASCL2 ASGR2 ASRGL1 ATCAY ATG10 ATP2A2 ATP6V1C1 BACH2 BAHD1 BARD1 BHLHA15 BLCAP BMP6 BPIFA2 BPNT2 BSN C14orf39 C16orf90 C1orf21 C2orf76 C6orf132 CABP5 CABP7 CACNA1A CAMTA1 CARD18 CARS1 CBY2 CCDC125 CCDC174 CCDC61 CCM2L CCN1 CCN2 CCR4 CD84 CDC14A CDCA2 CDH17 CDH4 CDKAL1 CDX2 CEP128 CEP162 CHAT CHMP4B CHRAC1 CHRNA7 CIMAP2 CLTCL1 CLVS1 CMC1 CMYA5 CNBD1 COL14A1 COL23A1 COL24A1 CORO2B CPB1 CPLX1 CPM CRACD CREG1 CRHR1 CRHR2 CSH2 CSMD3 CSNK1D CSNK1G3 CSNK2A3 CTH CTNNA2 CTNNA3 CTRB2 CTTN CYP1A2 CYP4B1 CYTH3 DAB2IP DCDC2C DDIAS DDX27 DECR2 DEFB112 DENND1B DHX8 DISP3 DLG2 DMRTB1 DNAH12 DNAH6 DNAJC28 DNM2 DYRK1A E2F3 EDDM3A EDIL3 EEIG2 EGR4 EIF4G3 EPHX2 ERBIN ETV4 ETV6 EVI5 EYA2 EYA4 FABP5 FAM110D FAM20C FAM76B FBXO6 FCHSD2 FCN1 FER1L5 FGGY FOXD2 FOXJ2 FOXP1 FREM2 FRY GADL1 GAL GALNT1 GALNT18 GALNT2 GAS1 GCNT2 GDF10 GDF6 GFI1 GFRAL GJB7 GJE1 GLIS1 GPAM GPATCH2 GPR183 GRM1 GRP GSTA3 GSX1 GUCA2B HABP2 HCFC1 HECW2 HGS HHIPL2 HINT1 HLA-E HLCS HMCN2 HNF4A HOXA6 HTR2A IGFL2 IL17F IL17RC INPP5K INSC INTS7 ITGA3 ITIH1 IZUMO1R KANK4 KCNA4 KCNC2 KCNQ2 KCTD16 KISS1R KLF11 KLK1 LACTBL1 LASP1 LDB3 LDLRAD4 LEFTY2 LMF1 LNPEP LPA LRP5 LRRN2 LVRN LY6D LY96 MACF1 MAFB MAN1C1 MAP2 MAP2K2 MAP2K3 MAP2K6 MAP4 MAP4K4 MAPT MARCHF11 MECOM MEOX1 MFGE8 MIB1 MICA MICAL3 MMD MOG MRPL21 MTUS2 MUC2 MUSK MYOM3 MYT1L NANOS1 NBPF1 NCKAP5L NCOA1 NCR2 NDE1 NDRG4 NDUFS4 NECAB3 NELFCD NF2 NFASC NISCH NKAIN3 NKX2-3 NNT NOL11 NPC1L1 NPIPB15 NPM1 NPTX1 NR5A1 NRDC NRP2 NRSN1 NRXN2 NT5C2 NTNG2 OR2A4 OR4D6 OR4K3 OR4N2 OR5AN1 OR6C76 OTOF OTOL1 OTP P3H2 PANK3 PANX1 PARD3B PAX2 PCDHA2 PDE11A PDE4B PEX14 PGBD5 PGPEP1L PI4KA PICALM PIEZO2 PIF1 PIWIL4 PKHD1L1 PLB1 PLEKHA6 PLXNA2 PNKD PNMA8B POLR1A POU5F2 PPARGC1B PPP1R16B PPP1R17 PRCP PRDM16 PRDM9 PREP PRKAG2 PROK2 PRR16 PRTG PSG3 PSMA1 PSME4 PTK7 PTPN20 PTPRF PTPRU QSOX1 RAB25 RAB3C RAD54L RALYL RAPGEF1 RASGRF2 RASGRP4 RASIP1 RBM24 RBMS3 RD3 REEP1 RGMB RGS9 RIMS2 RNASE1 RNF175 RNF180 RNF182 RNF220 RNH1 RP1L1 RPL21 RPL22L1 RPL7L1 RPN1 RPTOR RSRC2 SAMD5 SCAND3 SCARA3 SCGB1D1 SDC3 SEMA6A SERTM1 SETBP1 SETMAR SHANK2 SHOX2 SIGLEC1 SIPA1L2 SKAP1 SLC11A2 SLC12A8 SLC1A1 SLC22A23 SLC24A4 SLC27A6 SLC35F1 SLC36A2 SLC39A3 SLC46A3 SLC52A3 SLC6A1 SLC9A1 SLIT3 SORCS2 SPATA16 SPDL1 SPEF2 SPSB1 SSTR4 ST3GAL5 ST8SIA5 STEAP1B STK32A STK33 STMND1 SUPT3H SYF2 SYNDIG1 TBC1D8 TCF7 TENT5A TERF1 TGFBR3 THBD TM9SF4 TMEM108 TMEM215 TMEM38B TNF TNFRSF8 TNRC18 TRAPPC9 TRIB1 TRIM71 TRPC6 TRPM8 TSPAN11 TSPYL5 TTYH3 TYR UBAP1L UBE2V2 UBR4 UNC5A UNCX URB1 USH1C USP8 UST UTP6 UTRN UVSSA VAV1 VAV2 VCAN VDAC2 VSTM4 VSTM5 WDHD1 WDR4 WDR41 WDR49 WFIKKN2 WNT11 WNT8B XCR1 XPNPEP1 ZBBX ZBTB17 ZC3H7B ZDHHC7 ZFAT ZFPM2 ZHX2 ZNF12 ZNF136 ZNF250 ZNF280D ZNF385B ZNF396 ZNF488 ZNF490 ZNF556 ZNF564 ZNF704 ZNF706 ZNF707 ZNRF4 ZSWIM5
Column: ADVS-12-e12385-s013.xlsx-Ctrl_filter_PeakAnno-ENSEMBL

Paper: PMC12376587 (part 5 of 6)
